Paper: PMC11484928
Gene lists read by software from the paper's tables and supplementary files (Rummagene). Names were converted to human gene symbols, whatever the organism studied; row order is not kept.

Column: 41598_2024_73000_MOESM1_ESM.pdf-0-Target_gene
Genes (27): AFAP1L2, APPL1, CARD10, DNPEP, EIF4G2, FBXO28, FBXW2, GDNF, IGSF1, IRAK1, KLF7, MARCHF6, NF2, NOVA1, NRAS, NUMB, PGK1, PTPRA, RCAN1, SCN3B, SIAH2, SMAD4, TRAF6, USP3, WWC2, ZNF148, ZNF652

Column: 41598_2024_73000_MOESM1_ESM.pdf-1-SORT1
Genes (35): ACKR2, BTG2, CDS1, CELF3, CLCN6, CRB3, DYNLL2, EHF, FLOT2, GALNT10, KCTD15, KDM2B, KIF26B, LCP2, MED1, MMP16, NRP2, PIK3CB, POU3F2, PRCP, PRKAA2, ROBO1, RPA3, RUNX1T1, SACK1F, SLC2A3, SLC39A1, SMARCA5, STC1, SYT1, SYT13, UBE2W, WASF3, ZNF367, ZNRF3

Column: 41598_2024_73000_MOESM1_ESM.pdf-2-BRD4
Genes (36): ADAM19, ARMC8, BMPR1A, CAMSAP1, CELF1, DLGAP2, DUSP16, EDNRB, ERBB4, GRSF1, IGF2R, IMPA2, JAZF1, KCMF1, KCND3, KMT2D, LIN28A, MAN1C1, MAPT, MYO6, NAIF1, NSD1, NUCKS1, PBX2, PER1, PTGFRN, RNF32, SEMA3G, SOX5, SP8, TAF9B, TCF21, TMEM33, UNC5D, USP44, WASF2

Column: 41598_2024_73000_MOESM1_ESM.pdf-3-UBA6
Genes (8): ATG7, CD3D, GATA6, GRK5, MTDH, PDHB, RRAGD, STAU2
